Source: Rummagene, which extracts columns of genes from supplementary tables. Genes are given as human symbols even where the study used another organism, and not in the table's order.

Genes (1568): AAMP AARS1 AARS2 AATF ABCB7 ABCE1 ABCF1 ABT1 ACIN1 ACLY ACO2 ACTG1 ACTL6A ACTR10 ACTR1A ACTR2 ACTR6 ACTR8 ADAR ADSL AFG2A AFG2B AFG3L2 AGAP5 AGAP6 AHCTF1 AIRIM AK6 AKIRIN2 ALDOA ALG1 ALG11 ALG13 ALG14 ALG2 ALYREF ANAPC1 ANAPC10 ANAPC11 ANAPC2 ANAPC4 ANAPC5 ANKLE2 ANLN AP2M1 AP2S1 AQR ARCN1 ARF4 ARFRP1 ARGLU1 ARIH1 ARL2 ARMC7 ARPC3 ATP1A1 ATP2A2 ATP5F1A ATP5F1B ATP5F1C ATP5F1D ATP5F1E ATP5MF ATP5MG ATP5PB ATP5PD ATP5PF ATP5PO ATP6AP1 ATP6AP2 ATP6V0B ATP6V0C ATP6V0D1 ATP6V1A ATP6V1B2 ATP6V1C1 ATP6V1D ATP6V1E1 ATP6V1F ATP6V1G1 ATP6V1H ATR ATRIP ATXN10 AURKA AURKB BANF1 BANP BARD1 BCAS2 BCCIP BCL2L1 BDP1 BIRC5 BIRC6 BMS1 BOP1 BPTF BRD4 BRD8 BRF1 BRF2 BRIX1 BRMS1 BTF3 BUB1 BUB1B BUB3 BUD13 BUD23 BUD31 BYSL C19orf53 C1D C1QBP CACTIN CAPZB CARS1 CCAR1 CCDC12 CCDC174 CCDC59 CCNA2 CCNB1 CCND1 CCNH CCNK CCNL1 CCT2 CCT3 CCT4 CCT5 CCT6A CCT7 CCT8 CDC123 CDC16 CDC20 CDC23 CDC26 CDC27 CDC37 CDC40 CDC45 CDC5L CDC6 CDC7 CDC73 CDCA5 CDCA8 CDIPT CDK1 CDK12 CDK7 CDK9 CDT1 CEBPZ CENATAC CENPA CENPC CENPE CENPH CENPI CENPK CENPL CENPM CENPN CENPT CENPW CEP192 CFAP20 CFAP298 CFL1 CHAF1A CHAF1B CHCHD1 CHCHD4 CHD4 CHEK1 CHERP CHMP2A CHMP3 CHMP4B CHMP5 CHMP6 CHMP7 CHORDC1 CIAO1 CIAO2B CIAO3 CIAPIN1 CINP CIT CKAP5 CLNS1A CLP1 CLSPN CLTC CMPK1 CMTR1 CNOT1 CNOT2 CNOT3 COA5 COA7 COG3 COG8 COPA COPB1 COPB2 COPE COPG1 COPS2 COPS3 COPS4 COPS5 COPS6 COPS8 COPZ1 COQ4 COX17 COX5A COX5B COX7B COX7C CPSF1 CPSF2 CPSF3 CPSF4 CPSF6 CRCP CRKL CRLS1 CRNKL1 CSE1L CSNK1A1 CSNK2B CSTF1 CSTF3 CTAGE9 CTCF CTDP1 CTNNBL1 CTR9 CUL1 CUL3 CWC22 CYC1 CYCS DAD1 DAP3 DARS1 DBF4 DBR1 DCLRE1B DCTN2 DCTN3 DCTN4 DCTN5 DCTN6 DDB1 DDOST DDX10 DDX18 DDX20 DDX21 DDX23 DDX24 DDX27 DDX39B DDX3X DDX41 DDX42 DDX46 DDX47 DDX49 DDX5 DDX51 DDX52 DDX54 DDX55 DDX56 DDX59 DENR DGCR8 DHDDS DHFR DHFR2 DHPS DHX15 DHX16 DHX33 DHX36 DHX37 DHX38 DHX8 DHX9 DIMT1 DIS3 DKC1 DMAP1 DNAAF10 DNAJA3 DNAJC11 DNAJC17 DNAJC8 DNAJC9 DNM1L DNM2 DNMT1 DNTTIP2 DONSON DPAGT1 DPH3 DR1 DROSHA DSN1 DTL DTYMK DUT DYNC1H1 DYNC1I2 DYNLRB1 EAPP EBNA1BP2 ECD ECT2 EEF1A1 EEF1B2 EEF1G EEF2 EEF2KMT EFL1 EFTUD2 EIF1 EIF1AD EIF1AX EIF2B1 EIF2B2 EIF2B3 EIF2B4 EIF2B5 EIF2S1 EIF2S2 EIF2S3 EIF3A EIF3B EIF3D EIF3E EIF3F EIF3G EIF3H EIF3I EIF3J EIF3M EIF4A1 EIF4A3 EIF4E EIF4G1 EIF4G2 EIF5 EIF5A EIF6 ELAC2 ELL ELOB ELOC ELP1 ELP2 ELP3 ELP5 EMC3 EMC7 ENY2 EP400 EPRS1 ERCC2 ERCC3 ERH ERVW-1 ESF1 ESPL1 ESS2 ETF1 EWSR1 EXOC3 EXOSC1 EXOSC10 EXOSC2 EXOSC3 EXOSC4 EXOSC5 EXOSC6 EXOSC7 EXOSC8 EXOSC9 FAM133B FAM32A FANCM FARSA FARSB FAU FBL FBXO5 FCF1 FCGR1A FDPS FDX2 FEN1 FIP1L1 FNBP4 FNTA FOSL1 FOXD4 FSAF1 FTH1 FTSJ3 FXN GABPA GAPDH GAR1 GARS1 GBF1 GEMIN2 GEMIN4 GEMIN5 GEMIN6 GEMIN7 GEMIN8 GFER GGPS1 GGTLC2 GINS1 GINS2 GINS3 GINS4 GMNN GMPPB GMPS GNL2 GNL3 GNL3L GOSR2 GPKOW GPN1 GPN2 GPN3 GPR61 GPS1 GRB2 GRPEL1 GRWD1 GSPT1 GTF2A1 GTF2A2 GTF2B GTF2E1 GTF2E2 GTF2F1 GTF2F2 GTF2H1 GTF2H3 GTF2H4 GTF3A GTF3C1 GTF3C2 GTF3C3 GTF3C5 GTPBP4 GUK1 H2AC12 H2AC15 H2AC16 H2AC17 H2AC20 H2AC6 H2BC11 H2BC13 H2BC15 H2BC4 H2BC6 H2BC9 H3-3A HARS1 HAUS1 HAUS2 HAUS3 HAUS4 HAUS5 HAUS6 HAUS7 HAUS8 HCFC1 HDAC3 HEATR1 HGS HINFP HJURP HJV HMGA1 HMGCR HMGCS1 HNRNPC HNRNPH1 HNRNPK HNRNPL HNRNPM HNRNPU HSCB HSD17B10 HSP90B1 HSPA5 HSPA8 HSPA9 HSPD1 HSPE1 HUWE1 HYOU1 HYPK IARS1 IARS2 ICE1 IFITM3 IGBP1 IK ILF2 ILF3 IMMT IMP3 IMP4 INCENP ING3 INO80 INTS1 INTS11 INTS2 INTS3 INTS4 INTS5 INTS7 INTS8 INTS9 IPO11 IPO13 IPO7 IPO9 ISCA2 ISCU ISG20L2 ISY1 JUNB KANSL1 KANSL2 KANSL3 KARS1 KAT5 KAT8 KCMF1 KDM2A KDM8 KIF11 KIF18A KIF23 KIN KLC2 KMT5A KNL1 KPNB1 KRI1 KRR1 KRTAP4-11 KRTAP4-2 KRTAP5-7 KTI12 LAMTOR3 LARS1 LAS1L LCE1F LCE5A LETM1 LONP1 LRPPRC LRR1 LSG1 LSM11 LSM2 LSM3 LSM4 LSM5 LSM6 LSM7 LSM8 LTO1 LTV1 LUC7L3 LYRM4 MAD2L1 MAD2L2 MAGOH MAK16 MARS1 MARS2 MASTL MAT2A MAX MBTPS1 MBTPS2 MCL1 MCM10 MCM2 MCM3 MCM3AP MCM4 MCM5 MCM6 MCM7 MCRS1 MDN1 MED11 MED12 MED14 MED17 MED18 MED20 MED21 MED22 MED26 MED27 MED28 MED29 MED30 MED31 MED4 MED6 MED7 MED8 MED9 MEPCE METAP1 METAP2 METTL14 METTL16 METTL17 METTL3 MFAP1 MFN2 MIS12 MIS18A MIS18BP1 MMS19 MMS22L MOB4 MOCS3 MPHOSPH10 MRGBP MRPL10 MRPL12 MRPL16 MRPL17 MRPL18 MRPL21 MRPL22 MRPL24 MRPL27 MRPL3 MRPL32 MRPL34 MRPL35 MRPL36 MRPL38 MRPL4 MRPL41 MRPL43 MRPL44 MRPL45 MRPL49 MRPL50 MRPL51 MRPL53 MRPL55 MRPL57 MRPS10 MRPS11 MRPS14 MRPS16 MRPS18A MRPS18B MRPS21 MRPS22 MRPS26 MRPS27 MRPS31 MRPS5 MRPS7 MRTO4 MSTO1 MT1E MTBP MTOR MTPAP MTREX MVK MYBBP1A MYC MYH9 MZT1 NAA10 NAA15 NAA20 NAA25 NAA50 NACA NAE1 NAPA NARS1 NAT10 NCAPD2 NCAPD3 NCAPG NCAPG2 NCAPH NCBP1 NCBP2 NCOA4 NDC80 NDOR1 NDUFA10 NDUFA11 NDUFA13 NDUFA2 NDUFA6 NDUFAF1 NDUFAF8 NDUFB1 NDUFB10 NDUFB3 NDUFB4 NDUFB7 NDUFB9 NDUFC2 NDUFS2 NDUFS3 NDUFS5 NEDD1 NEDD8 NELFA NELFB NELFCD NFS1 NFYB NFYC NGDN NHP2 NIFK NIP7 NKAP NLE1 NMD3 NMT1 NOB1 NOC2L NOC3L NOC4L NOL10 NOL11 NOL12 NOL6 NOL7 NOL8 NOL9 NOM1 NOP10 NOP14 NOP16 NOP2 NOP53 NOP56 NOP58 NOP9 NOPCHAP1 NPAT NPLOC4 NPM1 NRBP1 NRDE2 NRF1 NSA2 NSF NSL1 NSMCE1 NSMCE2 NSMCE3 NSRP1 NUBP1 NUBP2 NUCLEOLIN NUDC NUDCD3 NUDT21 NUF2 NUFIP1 NUMA1 NUP107 NUP133 NUP153 NUP155 NUP160 NUP205 NUP214 NUP43 NUP50 NUP54 NUP58 NUP62 NUP85 NUP88 NUP93 NUP98 NUS1 NUTF2 NVL NXF1 OGT OIP5 OR1D2 ORC1 ORC3 ORC4 ORC5 ORC6 OSGEP OXA1L PABPC1 PABPN1 PAF1 PAFAH1B1 PAK1IP1 PAM16 PARS2 PAXBP1 PC PCBP1 PCBP2 PCF11 PCID2 PCNA PCNX3 PCYT1A PDAP1 PDCD11 PDCD2 PDCD7 PDPK1 PDRG1 PELO PELP1 PES1 PFDN1 PFDN2 PFDN5 PFDN6 PGD PGK1 PGS1 PHAX PHB1 PHB2 PHF5A PI4KA PIP5K1A PISD PKM PKMYT1 PLK1 PLK4 PLRG1 PMF1 PMPCA PMPCB PNISR PNN PNO1 PNPT1 POLA1 POLA2 POLD1 POLD2 POLD3 POLE POLE2 POLR1A POLR1B POLR1C POLR1E POLR1F POLR1H POLR2B POLR2C POLR2D POLR2E POLR2F POLR2G POLR2H POLR2I POLR2K POLR2L POLR2M POLR3A POLR3B POLR3C POLR3D POLR3E POLR3F POLR3H POLR3K POM121C POMP POP1 POP4 POP5 POP7 POTEG PPA1 PPAN PPAT PPIA PPIE PPIL1 PPIL2 PPIL4 PPP1CA PPP1CB PPP1R10 PPP1R11 PPP1R12A PPP1R15B PPP1R7 PPP1R8 PPP2CA PPP2R1A PPP4C PPP6R3 PPWD1 PRC1 PREB PRELID1 PRELID3B PRIM1 PRKRA PRMT1 PRMT5 PRP4K PRPF18 PRPF19 PRPF3 PRPF31 PRPF38A PRPF38B PRPF4 PRPF40A PRPF6 PRPF8 PRRC2A PSMA1 PSMA2 PSMA3 PSMA4 PSMA5 PSMA6 PSMA7 PSMB1 PSMB2 PSMB3 PSMB4 PSMB5 PSMB6 PSMB7 PSMC1 PSMC2 PSMC3 PSMC4 PSMC5 PSMC6 PSMD1 PSMD11 PSMD12 PSMD13 PSMD14 PSMD2 PSMD3 PSMD4 PSMD6 PSMD7 PSMD8 PSMG1 PSMG2 PSMG3 PSMG4 PTCD3 PTPA PTPN11 PTPN23 PTTG1 PUF60 PWP1 PWP2 PYROXD1 PYURF QARS1 RAB6A RAB7A RABGGTA RABGGTB RAC1 RACGAP1 RACK1 RAD1 RAD17 RAD21 RAD51 RAD51C RAD9A RAE1 RAN RANBP2 RANGAP1 RARS1 RARS2 RASGRP2 RBBP4 RBBP5 RBBP6 RBBP8 RBM14 RBM17 RBM19 RBM22 RBM25 RBM28 RBM39 RBM42 RBM48 RBM8A RBMX RBMX2 RBMXL1 RBX1 RCC1 RCL1 RCOR2 RELA REV3L RFC2 RFC3 RFC4 RFC5 RFT1 RGP1 RHEB RHOQ RIC1 RINT1 RIOK1 RIOK2 RMI1 RMP24 RMP64 RNF113A RNF20 RNF8 RNGTT RNMT RNPC3 RNPS1 ROMO1 RPA1 RPA2 RPA3 RPAIN RPAP1 RPAP2 RPAP3 RPE RPF1 RPF2 RPL10 RPL10A RPL11 RPL12 RPL13 RPL13A RPL14 RPL17 RPL18 RPL18A RPL19 RPL21 RPL22 RPL23 RPL23A RPL24 RPL26 RPL27 RPL27A RPL28 RPL3 RPL30 RPL31 RPL32 RPL35 RPL35A RPL36 RPL36A RPL36AL RPL37 RPL37A RPL38 RPL39 RPL4 RPL5 RPL6 RPL7 RPL7A RPL7L1 RPL8 RPL9 RPLP0 RPLP1 RPLP2 RPN1 RPN2 RPP14 RPP21 RPP30 RPP38 RPP40 RPS10 RPS11 RPS12 RPS13 RPS14 RPS15 RPS15A RPS16 RPS17 RPS18 RPS19 RPS19BP1 RPS2 RPS20 RPS21 RPS23 RPS24 RPS25 RPS27A RPS28 RPS29 RPS3 RPS3A RPS4X RPS5 RPS6 RPS7 RPS8 RPS9 RPTOR RRM1 RRM2 RRN3 RRP1 RRP12 RRP15 RRP7A RRP9 RRS1 RSL1D1 RSL24D1 RSRC2 RTF1 RTF2 RUVBL1 RUVBL2 SACM1L SAE1 SAMM50 SAP18 SAP30BP SARS1 SARS2 SART1 SART3 SASS6 SBDS SBNO1 SCAP SCD SCFD1 SDAD1 SDE2 SDHC SEC13 SEC61A1 SEC61G SEH1L SEM1 SENP6 SETD1A SF1 SF3A1 SF3A2 SF3A3 SF3B1 SF3B2 SF3B3 SF3B4 SF3B5 SF3B6 SFPQ SFSWAP SGO1 SHQ1 SIN3A SKA2 SKA3 SKIC8 SKP1 SLBP SLC25A3 SLC35B1 SLC39A7 SLC7A6OS SLU7 SMARCA5 SMARCB1 SMARCE1 SMC1A SMC2 SMC3 SMC4 SMC5 SMC6 SMG1 SMG5 SMG6 SMNDC1 SMU1 SNAP23 SNAPC1 SNAPC2 SNAPC3 SNAPC4 SNAPC5 SNF8 SNIP1 SNRNP200 SNRNP25 SNRNP27 SNRNP35 SNRNP40 SNRNP70 SNRPA SNRPA1 SNRPB SNRPB2 SNRPC SNRPD1 SNRPD2 SNRPD3 SNRPE SNRPF SNRPG SNU13 SNUPN SNW1 SOD1 SOD2 SON SPATA31A6 SPC24 SPC25 SPCS2 SPCS3 SPDL1 SPDYE1 SPOUT1 SPRTN SPRYD4 SPTLC1 SRBD1 SRCAP SRFBP1 SRP14 SRP19 SRP54 SRP68 SRP72 SRP9 SRPRA SRPRB SRRM1 SRRT SRSF1 SRSF10 SRSF11 SRSF2 SRSF3 SRSF7 SS18L2 SSB SSRP1 SSU72 STAMBP STRAP STX18 STX4 STX5 STXBP3 SUDS3 SUGP1 SUGT1 SUPT16H SUPT4H1 SUPT5H SUPT6H SUPV3L1 SYF2 SYMPK SYS1 SYVN1 TADA2A TAF1 TAF12 TAF1A TAF1B TAF1C TAF1D TAF2 TAF6 TAF7 TAF8 TAFAZZIN TAMM41 TANGO6 TARDBP TARS1 TARS2 TBCA TBCB TBCC TBCD TBCE TBL3 TBP TCOF1 TCP1 TEFM TELO2 TERF2 TEX10 TFAM TFB2M TFIP11 TGS1 THAP1 THG1L THOC1 THOC2 THOC3 THOC5 THOC7 TICRR TIGD3 TIMCC TIMELESS TIMM10 TIMM13 TIMM23 TIMM29 TIMM44 TINF2 TIPIN TIPRL TMA16 TMEM242 TMEM258 TMSB10 TNPO1 TNPO3 TOE1 TOMM20 TOMM22 TOMM40 TONSL TOP1 TOP2A TOP3A TOPBP1 TP53RK TPI1 TPR TPRKB TPT1 TPX2 TRAIP TRAPPC1 TRAPPC11 TRAPPC3 TRAPPC4 TRAPPC5 TRAPPC8 TRIAP1 TRMT10C TRMT112 TRMT5 TRNT1 TRRAP TSEN54 TSG101 TSLIG1 TSR1 TSR2 TTC1 TTC27 TTF1 TTF2 TTI1 TTI2 TTK TUBA1B TUBA1C TUBA3D TUBB TUBG1 TUBGCP2 TUBGCP3 TUBGCP4 TUBGCP5 TUBGCP6 TUT1 TXN TXNL4A TXNL4B U2AF1 U2AF2 U2SURP UBA1 UBA2 UBA3 UBA52 UBAP1 UBE2C UBE2I UBE2L3 UBE2M UBE2N UBL5 UBQLN4 UBR4 UBR5 UBTF UFD1 UPF1 UPF2 UQCRC1 UQCRC2 UQCRFS1 URB1 URB2 URI1 UROD USP10 USP36 USP37 USP39 USP5 USP7 USP8 USPL1 UTP11 UTP15 UTP18 UTP20 UTP23 UTP25 UTP4 UTP6 UXT VARS1 VARS2 VBP1 VCP VDAC1 VHL VIRMA VMA12 VMA22 VMP1 VPS13D VPS18 VPS25 VPS28 VPS37A VPS52 VPS54 VPS72 VRK1 WAC WAPL WARS1 WBP1 WBP11 WDHD1 WDR12 WDR18 WDR25 WDR3 WDR33 WDR36 WDR43 WDR46 WDR5 WDR55 WDR7 WDR70 WDR74 WDR75 WDR77 WDR82 WEE1 WTAP XAB2 XPO1 XPO5 XPOT XRCC5 XRCC6 XRN1 XRN2 YAE1 YARS1 YARS2 YBX1 YEATS4 YJU2 YJU2B YKT6 YTHDC1 YY1 ZBTB11 ZBTB17 ZBTB35 ZC3H18 ZC3H8 ZCCHC9 ZMAT2 ZMAT5 ZNF143 ZNF207 ZNF407 ZNF492 ZNF574 ZNF830 ZNG1B ZNHIT2 ZNHIT6 ZPR1 ZRSR2 ZWINT
Column: 41698_2026_1509_MOESM9_ESM.xlsx-Essential_in_all_or_all_but_1-Unnamed_3

Genes (62): ACSL3 ANAPC15 ASCC3 ATP6V0E1 BTAF1 CAND1 COASY COG1 CUL2 DRAP1 FBXW11 H2AC8 HAPSTR1 HEMK2 INTS10 ITGB1 MED1 MED19 MED24 MVD NCKAP1 NHLRC2 NOLC1 NUTM2A OGDH OR7A17 PA2G4 PDCD5 PDCD6IP PGGT1B PIK3C3 PKN2 PRR13 PTPMT1 RBM10 RNF168 RPL26L1 RPRD1B RPRD2 RTCB SERBP1 SOCS3 SRRM2 STAG2 TEN1 TENT4B TMED2 TP63 TRPM7 TSEN2 TSEN34 TYMS UFM1 VPS33A VPS41 VPS4B WDR24 ZC3H13 ZNF236 ZNF335 ZNF593 ZNRD2
Column: 41698_2026_1509_MOESM9_ESM.xlsx-Uniquely_essential_genes-Uniquely_essential_genes_derived_from_previous_sheet_-_input_for_pathway_analysis

Genes (30): CASC3 CCNC CDAN1 DPF2 ERBB2 ERBB3 FAF2 FLII GOLGA8N GTF3C4 HMGN2 JMJD6 KATNB1 MAU2 MRPS12 MRPS34 NIPBL NR2C2AP NRDC PMVK PRKRIP1 SCYL1 SETDB1 SMG7 TIMM22 TRIM28 TUBB4B TXNRD1 USE1 VPS35
Column: 41698_2026_1509_MOESM9_ESM.xlsx-Uniquely_essential_genes-Unnamed_1

Genes (50): AMD1 CCDC86 CFLAR COG2 COX6A1 CRIPTO CS CTDNEP1 DPM2 EIF5AL1 FIS1 GABPB1 GAK GFPT1 GLE1 GOLGA6L6 GPI H2AX H2BC21 H3C8 ICE2 KIF18B KIF20A KLF5 METTL15 MRPS28 MYBL2 NAF1 NASP NDUFAB1 NSMCE4A OR4K1 PAICS POLRMT PPP2R3C PTK2 RAD51D SHC1 SKP2 SLC2A1 SRSF6 TACC3 TBL1XR1 TFDP1 TWF1 UBE2S UTP3 WDR73 YAP1 ZFC3H1
Column: 41698_2026_1509_MOESM9_ESM.xlsx-Uniquely_essential_genes-Unnamed_2

Genes (135): AARS2 ACLY ACTR8 ADSL ATP5F1C ATP5MG ATP5PD ATP5PF ATP5PO BIRC6 BRD8 BRMS1 C1D C1QBP CCDC12 CNOT2 COA5 COA7 COQ4 COX5A COX5B COX7C CTAGE9 CYC1 DHFR2 DROSHA EEF1A1 EIF4G2 FCGR1A FDPS GPR61 GTF2F1 IMMT ING3 INTS4 JUNB KRTAP4-11 LCE1F LRPPRC METTL17 MRPL12 MRPL16 MRPL17 MRPL18 MRPL22 MRPL24 MRPL27 MRPL3 MRPL32 MRPL36 MRPL38 MRPL44 MRPL50 MRPL51 MRPS10 MRPS16 MRPS18B MRPS22 MRPS26 MRPS27 MRPS31 MRPS7 MT1E NDUFA10 NDUFA11 NDUFA13 NDUFA2 NDUFA6 NDUFAF1 NDUFAF8 NDUFB1 NDUFB10 NDUFB4 NDUFB7 NDUFB9 NDUFC2 NDUFS2 NDUFS3 NDUFS5 NPM1 NSRP1 NUP50 ORC3 PC PNISR POLR2M POM121C PPP6R3 PRRC2A PYURF RANBP2 RARS2 RASGRP2 RCOR2 RPE RPL13A RPL21 RPL23A RPL35A RPL36A RPL6 RPL7L1 RPS10 RPS2 RRN3 RSRC2 SAMM50 SLC25A3 SMG1 SNRPD3 SPRYD4 SYVN1 TAFAZZIN TARS2 TEFM TFB2M TIGD3 TIPRL TMEM242 TRAIP TRMT10C UQCRC1 UQCRC2 UQCRFS1 UROD VARS2 VPS72 WAC WAPL WBP1 WDR36 WDR70 ZC3H18 ZNF143 ZWINT
Column: 41698_2026_1509_MOESM9_ESM.xlsx-Uniquely_essential_genes-Unnamed_3

Genes (1186): AAMP AARS1 AATF ABCB7 ABCE1 ABCF1 ABT1 ACTL6A ACTR10 ACTR2 AFG2A AFG2B AFG3L2 AHCTF1 AIRIM AK6 AKIRIN2 ALDOA ALG1 ALG11 ALG14 ALG2 ALYREF ANAPC1 ANAPC10 ANAPC11 ANAPC2 ANAPC4 ANAPC5 ANKLE2 AQR ARCN1 ARIH1 ARL2 ARMC7 ARPC3 ATP1A1 ATP2A2 ATP5F1B ATP5F1E ATP5MF ATP6AP1 ATP6V0B ATP6V0C ATP6V0D1 ATP6V1A ATP6V1B2 ATP6V1C1 ATP6V1D ATP6V1E1 ATP6V1F ATP6V1G1 ATP6V1H ATR AURKA AURKB BANF1 BANP BCAS2 BCL2L1 BDP1 BIRC5 BMS1 BOP1 BRD4 BRF1 BRF2 BRIX1 BTF3 BUB1 BUB1B BUB3 BUD13 BUD23 BUD31 BYSL CACTIN CAPZB CARS1 CCDC174 CCNA2 CCNB1 CCNH CCNK CCT2 CCT3 CCT4 CCT5 CCT6A CCT7 CCT8 CDC123 CDC16 CDC20 CDC23 CDC26 CDC27 CDC37 CDC40 CDC42 CDC45 CDC5L CDC6 CDC7 CDC73 CDCA5 CDCA8 CDK1 CDK12 CDK7 CDK9 CDT1 CEBPZ CENATAC CENPA CENPC CENPE CENPH CENPI CENPK CENPL CENPM CENPN CENPW CEP192 CFAP298 CHAF1A CHAF1B CHCHD4 CHD4 CHEK1 CHERP CHMP2A CHMP3 CHMP6 CIAO1 CIAO2B CIAO3 CIAPIN1 CINP CKAP5 CLNS1A CLP1 CLSPN CLTC CMPK1 CMTR1 CNOT1 CNOT3 COG3 COPA COPB1 COPB2 COPE COPG1 COPS2 COPS3 COPS4 COPS5 COPS6 COPS8 COPZ1 COX17 CPSF1 CPSF2 CPSF3 CPSF4 CPSF6 CRCP CRNKL1 CSE1L CSNK1A1 CSNK2B CSTF1 CSTF3 CTCF CTDP1 CTNNBL1 CTR9 CUL1 CUL3 CWC22 DAD1 DARS1 DBF4 DBR1 DCTN2 DCTN3 DCTN4 DCTN5 DCTN6 DDB1 DDOST DDX10 DDX18 DDX20 DDX21 DDX23 DDX24 DDX27 DDX3X DDX41 DDX42 DDX46 DDX47 DDX49 DDX5 DDX51 DDX52 DDX54 DDX55 DDX56 DDX59 DDX6 DENR DGCR8 DHDDS DHPS DHX15 DHX16 DHX33 DHX36 DHX37 DHX38 DHX8 DHX9 DIMT1 DIS3 DKC1 DMAP1 DNAAF10 DNAJA3 DNAJC17 DNAJC8 DNAJC9 DNM2 DNMT1 DNTTIP2 DONSON DPAGT1 DPH3 DR1 DSN1 DTL DTYMK DUT DYNC1H1 DYNC1I2 DYNLRB1 EAPP EBNA1BP2 ECD ECT2 EEF1B2 EEF1G EEF2 EFL1 EFTUD2 EIF1 EIF1AD EIF1AX EIF2B1 EIF2B2 EIF2B3 EIF2B4 EIF2B5 EIF2S1 EIF2S2 EIF2S3 EIF3A EIF3B EIF3D EIF3E EIF3F EIF3G EIF3H EIF3I EIF3M EIF4A1 EIF4A3 EIF4E EIF4G1 EIF5 EIF5A EIF6 ELAC2 ELL ELOB ELOC ELP1 ELP3 ELP5 ELP6 EP400 EPRS1 ERCC2 ERCC3 ERH ESF1 ESPL1 ESS2 ETF1 EWSR1 EXOSC2 EXOSC3 EXOSC4 EXOSC5 EXOSC6 EXOSC7 EXOSC8 EXOSC9 FAM133B FAM32A FARSA FARSB FAU FBL FBXO5 FCF1 FEN1 FIP1L1 FNTA FOXD4 FSAF1 FTSJ3 GABPA GAPDH GARS1 GBF1 GEMIN5 GEMIN6 GGPS1 GGTLC2 GINS1 GINS2 GINS3 GINS4 GMPPB GMPS GNL2 GNL3 GNL3L GOSR2 GPKOW GPN1 GPN2 GPN3 GPS1 GRPEL1 GRWD1 GSPT1 GTF2A1 GTF2A2 GTF2B GTF2E1 GTF2E2 GTF2F2 GTF2H1 GTF2H3 GTF3A GTF3C1 GTF3C2 GTF3C3 GTPBP4 GUK1 H2AC12 H2AC15 H2AC16 H2AC17 H2AC20 H2AC6 H2BC11 H2BC13 H2BC15 H2BC4 H2BC5 H2BC6 H2BC9 H3-3A HARS1 HAUS1 HAUS2 HAUS3 HAUS4 HAUS5 HAUS6 HAUS7 HAUS8 HCFC1 HDAC3 HEATR1 HGS HINFP HJURP HMGCR HMGCS1 HNRNPC HNRNPH1 HNRNPK HNRNPL HNRNPM HNRNPU HSPA5 HSPA8 HSPA9 HSPD1 HSPE1 HUWE1 HYOU1 HYPK IARS1 IARS2 ICE1 IFITM3 IGBP1 IK ILF2 ILF3 IMP3 IMP4 INCENP INO80 INTS1 INTS11 INTS2 INTS3 INTS5 INTS7 INTS8 INTS9 IPO11 IPO13 IPO7 ISCU ISG20L2 ISY1 KANSL1 KANSL2 KANSL3 KARS1 KAT8 KCMF1 KIF11 KIF18A KIF23 KIN KMT5A KNL1 KPNB1 KRI1 KRR1 KRTAP4-2 LARS1 LAS1L LCE5A LONP1 LRR1 LSG1 LSM2 LSM3 LSM4 LSM5 LSM6 LSM7 LSM8 LTO1 LTV1 LUC7L3 LYRM4 MAD2L1 MAD2L2 MAGOH MAK16 MARS1 MASTL MAT2A MAX MCM10 MCM2 MCM3 MCM3AP MCM4 MCM5 MCM6 MCM7 MCRS1 MDN1 MED11 MED14 MED17 MED18 MED20 MED21 MED22 MED27 MED28 MED29 MED30 MED31 MED4 MED6 MED7 MED8 MEPCE METTL16 MFAP1 MFN2 MIS12 MIS18BP1 MMS22L MPHOSPH10 MRPL34 MRPL45 MRPS21 MRPS5 MRTO4 MTBP MTOR MTREX MYC MZT1 NAA10 NAA15 NAA20 NAA25 NAA50 NACA NAPA NARS1 NAT10 NCAPD2 NCAPG NCAPG2 NCAPH NCBP1 NCBP2 NDC80 NEDD1 NEDD8 NELFA NELFB NFS1 NFYB NFYC NGDN NHP2 NIFK NIP7 NKAP NLE1 NMD3 NOB1 NOC2L NOC4L NOL10 NOL11 NOL12 NOL6 NOL7 NOL8 NOL9 NOM1 NOP10 NOP14 NOP16 NOP2 NOP56 NOP58 NOPCHAP1 NPAT NPLOC4 NRBP1 NRDE2 NRF1 NSA2 NSF NSL1 NSMCE3 NUBP1 NUCLEOLIN NUDC NUDT21 NUF2 NUFIP1 NUP107 NUP133 NUP155 NUP160 NUP205 NUP214 NUP43 NUP58 NUP85 NUP88 NUP93 NUP98 NUS1 NUTF2 NVL NXF1 OGT OIP5 ORC1 ORC6 OSGEP PABPC1 PABPN1 PAF1 PAFAH1B1 PAK1IP1 PAM16 PAXBP1 PCBP1 PCBP2 PCF11 PCID2 PCNA PCYT1A PDAP1 PDCD11 PDCD2 PDCD7 PDPK1 PDRG1 PELP1 PES1 PFDN2 PFDN5 PFDN6 PHAX PHB1 PHB2 PHF5A PISD PKMYT1 PLK1 PLK4 PLRG1 PMF1 PMPCA PMPCB PNN PNO1 PNPT1 POLA1 POLA2 POLD1 POLD2 POLD3 POLE POLE2 POLR1A POLR1B POLR1C POLR1F POLR1H POLR2B POLR2C POLR2D POLR2E POLR2F POLR2G POLR2H POLR2I POLR2K POLR2L POLR3A POLR3B POLR3C POLR3E POLR3F POLR3H POLR3K POMP POP1 POP4 POP5 POP7 PPA1 PPAN PPIA PPIE PPIL2 PPIL4 PPP1CB PPP1R10 PPP1R11 PPP1R12A PPP1R7 PPP1R8 PPP2CA PPP4C PPWD1 PRC1 PREB PRELID1 PRELID3B PRIM1 PRMT1 PRMT5 PRP4K PRPF18 PRPF19 PRPF3 PRPF31 PRPF38A PRPF38B PRPF4 PRPF40A PRPF6 PRPF8 PSMA1 PSMA2 PSMA3 PSMA4 PSMA5 PSMA6 PSMA7 PSMB1 PSMB2 PSMB3 PSMB4 PSMB5 PSMB6 PSMB7 PSMC1 PSMC2 PSMC3 PSMC4 PSMC5 PSMC6 PSMD1 PSMD11 PSMD12 PSMD13 PSMD14 PSMD2 PSMD3 PSMD4 PSMD6 PSMD7 PSMD8 PSMG3 PSMG4 PTPN23 PUF60 PWP1 PWP2 QARS1 RABGGTA RABGGTB RACGAP1 RACK1 RAD17 RAD21 RAD51 RAD51C RAE1 RAN RANGAP1 RARS1 RBBP4 RBBP5 RBBP6 RBBP8 RBM14 RBM17 RBM19 RBM22 RBM25 RBM39 RBM8A RBMX RBX1 RCC1 RCL1 RFC2 RFC3 RFC4 RFC5 RHEB RHOQ RINT1 RIOK1 RIOK2 RMP64 RNF113A RNF20 RNGTT RNMT RNPC3 RNPS1 ROMO1 RPA1 RPA2 RPA3 RPAIN RPAP1 RPAP2 RPAP3 RPF1 RPF2 RPL10 RPL10A RPL11 RPL12 RPL13 RPL14 RPL17 RPL18 RPL18A RPL19 RPL22 RPL23 RPL24 RPL26 RPL27 RPL27A RPL28 RPL3 RPL30 RPL31 RPL32 RPL35 RPL36 RPL37 RPL37A RPL38 RPL4 RPL5 RPL7 RPL7A RPL8 RPL9 RPLP0 RPLP1 RPLP2 RPN1 RPP14 RPP21 RPP30 RPP38 RPP40 RPS11 RPS12 RPS13 RPS14 RPS15 RPS15A RPS16 RPS17 RPS18 RPS19 RPS20 RPS21 RPS23 RPS24 RPS25 RPS27A RPS28 RPS29 RPS3 RPS3A RPS4X RPS5 RPS6 RPS7 RPS8 RPS9 RPTOR RRM1 RRM2 RRP1 RRP12 RRP15 RRP7A RRP9 RRS1 RSL1D1 RSL24D1 RTF1 RTF2 RUVBL1 RUVBL2 SACM1L SAE1 SAP18 SAP30BP SARS1 SART1 SART3 SASS6 SBDS SBNO1 SCFD1 SDAD1 SDE2 SDHC SEC13 SEC61A1 SEC61G SEH1L SEM1 SENP6 SETD1A SF1 SF3A1 SF3A2 SF3A3 SF3B1 SF3B2 SF3B3 SF3B4 SF3B5 SF3B6 SFPQ SFSWAP SGO1 SHQ1 SIN3A SKA2 SKA3 SKIC8 SKP1 SLBP SLC35B1 SLC39A7 SLC7A6OS SLU7 SMARCB1 SMARCE1 SMC1A SMC2 SMC3 SMC4 SMC5 SMC6 SMG5 SMG6 SMNDC1 SMU1 SNAPC1 SNAPC2 SNAPC3 SNAPC4 SNAPC5 SNF8 SNRNP200 SNRNP25 SNRNP27 SNRNP35 SNRNP70 SNRPA1 SNRPB SNRPC SNRPD1 SNRPD2 SNRPE SNRPF SNRPG SNU13 SNUPN SNW1 SOD1 SON SPC24 SPC25 SPCS2 SPCS3 SPDL1 SPDYE1 SPOUT1 SPRTN SRBD1 SRCAP SRFBP1 SRP14 SRP19 SRP54 SRP68 SRP72 SRP9 SRPRA SRPRB SRRM1 SRRT SRSF1 SRSF11 SRSF2 SRSF3 SRSF7 SS18L2 SSRP1 SSU72 STX18 STX5 SUDS3 SUGT1 SUPT16H SUPT5H SUPT6H SUPV3L1 SYF2 SYMPK SYS1 TAF1 TAF10 TAF12 TAF1A TAF1B TAF1C TAF2 TAF5 TAF6 TAF7 TAF8 TANGO6 TARDBP TARS1 TBCA TBCB TBCC TBCD TBL3 TBP TCP1 TERF2 TEX10 TFIP11 TGS1 THAP1 THG1L THOC1 THOC2 THOC3 THOC5 THOC7 TICRR TIMELESS TIMM10 TIMM13 TIMM23 TIMM44 TINF2 TIPIN TMA16 TMEM258 TNPO3 TOMM22 TOMM40 TONSL TOP1 TOP2A TOP3A TOPBP1 TP53RK TPR TPT1 TPX2 TRAPPC1 TRAPPC11 TRAPPC3 TRAPPC4 TRAPPC5 TRAPPC8 TRIAP1 TRMT112 TRMT5 TRNT1 TRRAP TSEN54 TSG101 TSLIG1 TSR1 TSR2 TTC1 TTC27 TTF1 TTI1 TTI2 TTK TUBA1B TUBB TUBG1 TUBGCP2 TUBGCP3 TUBGCP4 TUBGCP5 TUBGCP6 TUT1 TXN TXNL4A TXNL4B U2AF1 U2AF2 U2SURP UBA1 UBA2 UBA52 UBAP1 UBE2I UBE2L3 UBE2M UBE2N UBL5 UBR4 UBTF UFD1 UPF1 UPF2 URB1 URB2 URI1 URM1 USP36 USP37 USP39 USP5 USP8 USPL1 UTP11 UTP15 UTP18 UTP20 UTP23 UTP25 UTP4 UTP6 UXT VARS1 VCP VDAC1 VIRMA VMP1 VPS13D VPS18 VPS25 VPS28 WARS1 WBP11 WDHD1 WDR12 WDR18 WDR25 WDR3 WDR33 WDR43 WDR46 WDR5 WDR55 WDR74 WDR75 WDR77 WDR82 WEE1 WTAP XAB2 XPO1 XRCC5 XRCC6 XRN2 YAE1 YARS1 YARS2 YBX1 YEATS4 YJU2 YKT6 YRDC YTHDC1 YY1 ZBTB11 ZBTB17 ZBTB35 ZC3H8 ZCCHC9 ZMAT2 ZMAT5 ZNF207 ZNF335 ZNF407 ZNF492 ZNF830 ZNHIT2 ZNHIT6 ZPR1
Column: 41698_2026_1509_MOESM10_ESM.xlsx-Common_essential_gene_list-Essential_genes_in_at_least_80_of_all_cell_lines_in_PRISM_n_1178

Genes (1251): AAMP AARS1 AATF ABCB7 ABCE1 ABCF1 ABT1 ACIN1 ACTG1 ACTL6A ACTR10 ACTR1A ACTR2 ADAR AFG2A AFG2B AFG3L2 AHCTF1 AIRIM AK6 AKIRIN2 ALDOA ALG1 ALG11 ALG13 ALG14 ALG2 ALYREF ANAPC1 ANAPC10 ANAPC11 ANAPC2 ANAPC4 ANAPC5 ANKLE2 ANLN AQR ARCN1 ARFRP1 ARGLU1 ARIH1 ARL2 ARMC7 ARPC3 ATP1A1 ATP2A2 ATP5F1B ATP5F1E ATP5MF ATP6V0B ATP6V0C ATP6V0D1 ATP6V1A ATP6V1B2 ATP6V1C1 ATP6V1D ATP6V1E1 ATP6V1F ATP6V1G1 ATP6V1H ATR AURKA AURKB BANF1 BANP BARD1 BCAS2 BCL2L1 BDP1 BIRC5 BMS1 BOP1 BRD4 BRF1 BRF2 BRIX1 BTF3 BUB1 BUB1B BUB3 BUD13 BUD23 BUD31 BYSL C19orf53 CACTIN CAPZB CARS1 CCAR1 CCDC174 CCDC59 CCNA2 CCNB1 CCND1 CCNH CCNK CCT2 CCT3 CCT4 CCT5 CCT6A CCT7 CCT8 CDC123 CDC16 CDC20 CDC23 CDC27 CDC37 CDC40 CDC45 CDC5L CDC6 CDC7 CDC73 CDCA5 CDCA8 CDK1 CDK12 CDK7 CDK9 CDT1 CEBPZ CENATAC CENPA CENPC CENPE CENPH CENPI CENPK CENPL CENPM CENPN CENPW CEP192 CFAP298 CHAF1A CHAF1B CHCHD4 CHD4 CHEK1 CHERP CHMP2A CHMP3 CHMP6 CIAO1 CIAO2B CIAO3 CIAPIN1 CINP CKAP5 CLNS1A CLP1 CLSPN CLTC CMPK1 CMTR1 CNOT1 CNOT3 COG3 COPA COPB1 COPB2 COPE COPG1 COPS2 COPS3 COPS4 COPS5 COPS6 COPS8 COPZ1 CPSF1 CPSF2 CPSF3 CPSF4 CPSF6 CRCP CRKL CRNKL1 CSE1L CSNK1A1 CSTF3 CTCF CTDP1 CTNNBL1 CTR9 CUL1 CUL3 CWC22 DAD1 DARS1 DBF4 DBR1 DCTN2 DCTN3 DCTN4 DCTN5 DCTN6 DDB1 DDOST DDX10 DDX18 DDX20 DDX21 DDX23 DDX24 DDX27 DDX39B DDX41 DDX42 DDX46 DDX47 DDX49 DDX51 DDX54 DDX55 DDX56 DDX59 DENR DHDDS DHFR DHPS DHX15 DHX16 DHX33 DHX36 DHX37 DHX38 DHX8 DHX9 DIMT1 DIS3 DKC1 DMAP1 DNAAF10 DNAJA3 DNAJC17 DNAJC8 DNAJC9 DNM2 DNMT1 DNTTIP2 DONSON DPAGT1 DPH3 DR1 DSN1 DTL DTYMK DUT DYNC1H1 DYNC1I2 DYNLRB1 EBNA1BP2 ECD ECT2 EEF1B2 EEF1G EEF2 EFL1 EFTUD2 EIF1 EIF1AD EIF1AX EIF2B1 EIF2B2 EIF2B3 EIF2B4 EIF2B5 EIF2S1 EIF2S2 EIF2S3 EIF3A EIF3B EIF3D EIF3E EIF3F EIF3G EIF3H EIF3I EIF3M EIF4A1 EIF4A3 EIF4E EIF4G1 EIF5 EIF5A EIF6 ELAC2 ELL ELOB ELOC ELP1 ELP3 ELP5 ENY2 EP400 EPRS1 ERCC2 ERCC3 ERH ESF1 ESPL1 ESS2 ETF1 EWSR1 EXOSC1 EXOSC10 EXOSC2 EXOSC3 EXOSC4 EXOSC6 EXOSC7 EXOSC8 EXOSC9 FAM133B FAM32A FARSA FARSB FAU FBL FBXO5 FCF1 FDX2 FIP1L1 FNTA FOSL1 FOXD4 FSAF1 FTH1 FTSJ3 FXN GABPA GAPDH GAR1 GARS1 GBF1 GEMIN2 GEMIN5 GEMIN6 GEMIN7 GGPS1 GGTLC2 GINS1 GINS2 GINS3 GINS4 GMPPB GNL2 GNL3 GNL3L GOSR2 GPKOW GPN1 GPN2 GPN3 GPS1 GRB2 GRPEL1 GRWD1 GSPT1 GTF2A2 GTF2B GTF2E1 GTF2E2 GTF2F2 GTF2H1 GTF2H3 GTF3A GTF3C1 GTF3C2 GTF3C3 GTPBP4 GUK1 H2AC12 H2AC15 H2AC16 H2AC17 H2AC20 H2AC6 H2BC11 H2BC13 H2BC15 H2BC4 H2BC6 H2BC9 H3-3A HARS1 HAUS1 HAUS2 HAUS3 HAUS4 HAUS5 HAUS6 HAUS7 HAUS8 HCFC1 HEATR1 HGS HINFP HJURP HMGA1 HMGCR HMGCS1 HNRNPC HNRNPH1 HNRNPK HNRNPL HNRNPM HNRNPU HSCB HSPA5 HSPA9 HSPD1 HSPE1 HUWE1 HYOU1 HYPK IARS1 IARS2 IFITM3 IGBP1 IK ILF2 ILF3 IMP3 IMP4 INCENP INO80 INTS1 INTS11 INTS2 INTS3 INTS5 INTS7 INTS8 INTS9 IPO11 IPO13 IPO7 ISCU ISG20L2 ISY1 KANSL1 KANSL2 KANSL3 KARS1 KAT8 KCMF1 KIF11 KIF18A KIF23 KIN KMT5A KNL1 KPNB1 KRI1 KRR1 KRTAP4-2 KRTAP5-7 KTI12 LAMTOR3 LARS1 LAS1L LETM1 LONP1 LRR1 LSG1 LSM2 LSM3 LSM4 LSM5 LSM6 LSM7 LSM8 LTO1 LTV1 LUC7L3 LYRM4 MAD2L1 MAD2L2 MAGOH MAK16 MARS1 MARS2 MASTL MAT2A MAX MBTPS1 MBTPS2 MCL1 MCM10 MCM2 MCM3 MCM3AP MCM4 MCM5 MCM6 MCM7 MDN1 MED11 MED12 MED14 MED17 MED18 MED20 MED21 MED22 MED26 MED27 MED28 MED29 MED30 MED31 MED4 MED6 MED7 MED8 MED9 MEPCE METAP1 METTL16 MFAP1 MIS12 MIS18BP1 MMS19 MMS22L MOB4 MOCS3 MPHOSPH10 MRPL34 MRPL45 MRPL49 MRPS21 MRPS5 MRTO4 MSTO1 MTBP MTOR MTPAP MTREX MVK MYC MYH9 MZT1 NAA10 NAA15 NAA20 NAA25 NAA50 NACA NAPA NARS1 NAT10 NCAPD2 NCAPG NCAPH NCBP1 NCBP2 NDC80 NEDD1 NEDD8 NELFA NELFB NELFCD NFS1 NFYB NFYC NGDN NHP2 NIFK NIP7 NKAP NLE1 NMD3 NMT1 NOB1 NOC2L NOC3L NOC4L NOL10 NOL11 NOL12 NOL6 NOL7 NOL8 NOL9 NOM1 NOP10 NOP14 NOP16 NOP2 NOP56 NOP58 NOP9 NPAT NPLOC4 NRBP1 NRDE2 NRF1 NSA2 NSF NSL1 NSMCE3 NUBP1 NUBP2 NUCLEOLIN NUDCD3 NUDT21 NUF2 NUFIP1 NUP107 NUP133 NUP155 NUP160 NUP205 NUP214 NUP43 NUP54 NUP58 NUP85 NUP88 NUP93 NUP98 NUS1 NUTF2 NVL NXF1 OGT OIP5 ORC1 ORC6 OSGEP PABPC1 PABPN1 PAF1 PAFAH1B1 PAK1IP1 PAM16 PAXBP1 PCBP1 PCBP2 PCF11 PCID2 PCNA PCNX3 PCYT1A PDAP1 PDCD11 PDCD2 PDCD7 PDPK1 PDRG1 PELO PELP1 PES1 PFDN1 PFDN2 PFDN5 PFDN6 PGK1 PHAX PHB1 PHB2 PHF5A PISD PKM PKMYT1 PLK1 PLK4 PLRG1 PMF1 PMPCA PMPCB PNN PNO1 PNPT1 POLA1 POLA2 POLD1 POLD2 POLD3 POLE POLE2 POLR1A POLR1B POLR1C POLR1F POLR1H POLR2B POLR2C POLR2D POLR2E POLR2F POLR2G POLR2H POLR2I POLR2K POLR2L POLR3A POLR3B POLR3C POLR3E POLR3F POLR3H POLR3K POMP POP1 POP4 POP5 POP7 PPA1 PPAN PPIA PPIE PPIL2 PPIL4 PPP1CA PPP1CB PPP1R10 PPP1R11 PPP1R12A PPP1R7 PPP1R8 PPP2CA PPP2R1A PPP4C PPWD1 PRC1 PREB PRELID1 PRELID3B PRIM1 PRMT1 PRMT5 PRP4K PRPF18 PRPF19 PRPF3 PRPF31 PRPF38A PRPF38B PRPF4 PRPF40A PRPF6 PRPF8 PSMA1 PSMA2 PSMA3 PSMA4 PSMA5 PSMA6 PSMA7 PSMB1 PSMB2 PSMB3 PSMB4 PSMB5 PSMB6 PSMB7 PSMC1 PSMC2 PSMC3 PSMC4 PSMC5 PSMC6 PSMD1 PSMD11 PSMD12 PSMD13 PSMD14 PSMD2 PSMD3 PSMD4 PSMD6 PSMD7 PSMD8 PSMG3 PSMG4 PTCD3 PTPN11 PTPN23 PUF60 PWP1 PWP2 PYROXD1 QARS1 RAB6A RAB7A RABGGTA RABGGTB RAC1 RACGAP1 RACK1 RAD17 RAD21 RAD51 RAD51C RAD9A RAE1 RAN RANGAP1 RARS1 RBBP4 RBBP5 RBBP6 RBBP8 RBM14 RBM17 RBM19 RBM22 RBM25 RBM28 RBM39 RBM48 RBM8A RBMX RBX1 RCC1 RCL1 RFC2 RFC3 RFC4 RFC5 RFT1 RHOQ RINT1 RIOK1 RIOK2 RMP64 RNF113A RNF20 RNGTT RNMT RNPC3 RNPS1 ROMO1 RPA1 RPA2 RPA3 RPAIN RPAP1 RPAP2 RPAP3 RPF1 RPF2 RPL10A RPL11 RPL12 RPL13 RPL14 RPL17 RPL18 RPL18A RPL19 RPL22 RPL23 RPL24 RPL26 RPL27 RPL27A RPL28 RPL3 RPL30 RPL31 RPL32 RPL35 RPL36 RPL36AL RPL37 RPL37A RPL38 RPL4 RPL5 RPL7 RPL7A RPL8 RPL9 RPLP0 RPLP1 RPLP2 RPN1 RPN2 RPP14 RPP21 RPP30 RPP38 RPP40 RPS11 RPS12 RPS13 RPS14 RPS15 RPS15A RPS16 RPS17 RPS18 RPS19 RPS20 RPS21 RPS23 RPS24 RPS25 RPS27A RPS28 RPS29 RPS3 RPS3A RPS4X RPS5 RPS6 RPS7 RPS8 RPS9 RPTOR RRM1 RRM2 RRP1 RRP12 RRP15 RRP9 RRS1 RSL1D1 RSL24D1 RTF1 RTF2 RUVBL1 RUVBL2 SACM1L SAE1 SAP18 SAP30BP SARS1 SART1 SART3 SASS6 SBDS SBNO1 SCAP SCD SCFD1 SDAD1 SDE2 SDHC SEC13 SEC61A1 SEC61G SEH1L SEM1 SENP6 SETD1A SF1 SF3A1 SF3A2 SF3A3 SF3B1 SF3B2 SF3B3 SF3B4 SF3B5 SF3B6 SFPQ SFSWAP SGO1 SHQ1 SIN3A SKA2 SKA3 SKIC8 SKP1 SLBP SLC35B1 SLC39A7 SLC7A6OS SLU7 SMARCB1 SMC1A SMC2 SMC3 SMC4 SMC5 SMC6 SMG5 SMG6 SMNDC1 SMU1 SNAP23 SNAPC1 SNAPC2 SNAPC3 SNAPC4 SNAPC5 SNF8 SNRNP200 SNRNP25 SNRNP27 SNRNP35 SNRNP40 SNRNP70 SNRPA1 SNRPB SNRPB2 SNRPC SNRPD1 SNRPD2 SNRPE SNRPF SNRPG SNU13 SNUPN SNW1 SOD1 SON SPATA31A6 SPC24 SPC25 SPCS2 SPCS3 SPDL1 SPDYE1 SPOUT1 SPRTN SRBD1 SRCAP SRFBP1 SRP14 SRP19 SRP54 SRP68 SRP72 SRP9 SRPRA SRPRB SRRM1 SRRT SRSF1 SRSF11 SRSF2 SRSF3 SRSF7 SS18L2 SSB SSRP1 SSU72 STRAP STX18 STX5 SUDS3 SUGP1 SUGT1 SUPT16H SUPT5H SUPT6H SUPV3L1 SYF2 SYMPK SYS1 TAF1 TAF12 TAF1A TAF1B TAF1C TAF1D TAF2 TAF6 TAF7 TANGO6 TARDBP TARS1 TBCA TBCB TBCC TBCD TBCE TBL3 TBP TCOF1 TCP1 TERF2 TEX10 TFIP11 TGS1 THAP1 THG1L THOC1 THOC2 THOC3 THOC5 THOC7 TICRR TIMELESS TIMM10 TIMM23 TINF2 TIPIN TMA16 TMEM258 TNPO3 TOMM22 TOMM40 TONSL TOP1 TOP2A TOP3A TOPBP1 TP53RK TPI1 TPR TPRKB TPT1 TPX2 TRAPPC1 TRAPPC11 TRAPPC3 TRAPPC4 TRAPPC5 TRAPPC8 TRIAP1 TRMT112 TRMT5 TRNT1 TRRAP TSEN54 TSG101 TSLIG1 TSR1 TSR2 TTC1 TTC27 TTF1 TTF2 TTI1 TTI2 TTK TUBA1B TUBA1C TUBB TUBG1 TUBGCP2 TUBGCP3 TUBGCP4 TUBGCP5 TUBGCP6 TUT1 TXN TXNL4A TXNL4B U2AF1 U2AF2 U2SURP UBA1 UBA2 UBA3 UBA52 UBAP1 UBE2C UBE2I UBE2L3 UBE2M UBE2N UBL5 UBQLN4 UBR4 UBTF UFD1 UPF1 UPF2 URB1 URB2 URI1 USP10 USP36 USP37 USP39 USP5 USP8 USPL1 UTP11 UTP15 UTP18 UTP20 UTP23 UTP25 UTP4 UTP6 UXT VARS1 VBP1 VCP VDAC1 VHL VIRMA VMA22 VMP1 VPS13D VPS18 VPS25 VPS28 VPS37A WARS1 WBP11 WDHD1 WDR12 WDR18 WDR25 WDR3 WDR33 WDR43 WDR46 WDR5 WDR55 WDR7 WDR74 WDR75 WDR77 WDR82 WEE1 WTAP XAB2 XPO1 XPO5 XPOT XRCC5 XRCC6 XRN1 XRN2 YAE1 YARS1 YARS2 YBX1 YEATS4 YJU2 YJU2B YKT6 YY1 ZBTB11 ZBTB35 ZC3H8 ZCCHC9 ZMAT2 ZMAT5 ZNF207 ZNF407 ZNF492 ZNF830 ZNG1B ZNHIT2 ZNHIT6 ZPR1 ZRSR2
Column: 41698_2026_1509_MOESM10_ESM.xlsx-Common_essential_gene_list-Common_essential_genes_in_HNSCC_cell_lines_n_18

Genes (106): ACIN1 ACTG1 ACTR1A ADAR ALG13 ANLN ARFRP1 ARGLU1 BARD1 C19orf53 CCAR1 CCDC59 CCND1 CRKL DDX39B DHFR ENY2 EXOSC1 EXOSC10 FDX2 FOSL1 FTH1 FXN GAR1 GEMIN2 GEMIN7 GRB2 HMGA1 HSCB KRTAP5-7 KTI12 LAMTOR3 LETM1 MARS2 MBTPS1 MBTPS2 MCL1 MED12 MED26 MED9 METAP1 MMS19 MOB4 MOCS3 MRPL49 MSTO1 MTPAP MVK MYH9 NELFCD NMT1 NOC3L NOP9 NUBP2 NUDCD3 NUP54 PCNX3 PELO PFDN1 PGK1 PKM PPP1CA PPP2R1A PTCD3 PTPN11 PYROXD1 RAB6A RAB7A RAC1 RAD9A RBM28 RBM48 RFT1 RPL36AL RPN2 SCAP SCD SNAP23 SNRNP40 SNRPB2 SPATA31A6 SSB STRAP SUGP1 TAF1D TBCE TCOF1 TPI1 TPRKB TTF2 TUBA1C UBA3 UBE2C UBQLN4 USP10 VBP1 VHL VMA22 VPS37A WDR7 XPO5 XPOT XRN1 YJU2B ZNG1B ZRSR2
Column: 41698_2026_1509_MOESM10_ESM.xlsx-Common_essential_gene_list-Uniquely_essential_in_HNSCC_cell_lines

Paper: PMC13518800 (part 2 of 2)
